Paper: PMC7545986
Gene lists read by software from the paper's tables and supplementary files (Rummagene). Names were converted to human gene symbols, whatever the organism studied; row order is not kept.

Column: thnov10p11507s2.xlsx-down-regulated_in_gRNA_CasRX-ENSG_ID
Caption: Supplementary table S1  Click here for additional data file
Genes (64): ABTB1 PTPRCAP ANG PCSK1N KRAS DNAJC12 ALDOC TBC1D3C THEMIS2 SHF HDAC5 NNMT PADI3 PCDHGB7 PRR36 SERPINA3 CD69 TNNI3 FOXO4 CITED1 ST6GALNAC2 PALM TMEM92 TLE2 TNS4 MAGEA2B SEMA6C NXPH4 CALHM2 COL1A1 TXNIP ADM2 CLSTN3 TNFSF10 TNFSF12-TNFSF13 CEACAM1 CDC42EP5 TUBB4A ASS1 IGF2 BAIAP3 EVI5L PPP1R1B APH1B JAK3 ARHGEF25 ACSF2 PHGDH TMEM8B BEX2 CDKN1C LOC102723553 CX3CL1 ARHGAP8 GAGE13 MUC3A LRRC24 IFITM1 PBXIP1 NPIPB12 TJP3 BCAM SMIM1 SCARA5

Column: thnov10p11507s2.xlsx-down-regulated_in_gRNA_CasRX-Gene_Symbol
Caption: Supplementary table S1  Click here for additional data file
Genes (64): CEACAM1 MUC3A BAIAP3 TNFSF12-TNFSF13 TNS4 KRAS CALHM2 JAK3 SCARA5 FOXO4 PHGDH NXPH4 TMEM92 GAGE13 ACSF2 NNMT CITED1 THEMIS2 PTPRCAP SERPINA3 TMEM8B ST6GALNAC2 PRR36 CD69 BEX2 IGF2 TJP3 PBXIP1 APH1B PCSK1N NPIPB12 CX3CL1 CLSTN3 CTAGE8 BCAM COL1A1 MAGEA2B CDKN1C ADM2 ASS1 ALDOC DHFR ABTB1 EVI5L SHF PPP1R1B TLE5 SMIM1 LRRC24 DNAJC12 TNFSF10 IFITM1 HDAC5 PADI3 ARHGAP8 TUBB4A TLE2 TNNI3 CDC42EP5 ANG SEMA6C ARHGEF25 PCDHGB7 PALM

Column: thnov10p11507s2.xlsx-up-regulated_in_gRNA_CasRX-Gene_Symbol
Caption: Supplementary table S1  Click here for additional data file
Genes (24): IFNAR2 PAG1 TVP23C-CDRT4 GPHRB BCL2L2-PABPN1 ZNF718 TRIM39-RPP21 TAF4B ZBED6 RGPD5 RAD54B THBS1 SMIM11 SLX1B ELFN2 PRR5-ARHGAP8 RASA4B REL ZNF367 PPP2R2B ID2 SRCAP FNIP2 RUMY3
